Paper: PMC10569479
Source: Rummagene, which extracts columns of genes from supplementary tables. Genes are given as human symbols even where the study used another organism, and not in the table's order.

Column: DataSheet_1.docx-0-Marker
Caption: ng/ml; IL-2 (100 IU/ml) + IL-15 (10 ng/ml) were used for the expansions ( **Supplementary Figure 1**)  Click here for additional data file
Genes (10): CD69, EGFR, FASLG, ICAM1, ITGAL, KLRK1, LAMP1, NCAM1, PTPRC, TNFSF10
